Source: Rummagene, which extracts columns of genes from supplementary tables. Genes are given as human symbols even where the study used another organism, and not in the table's order.

Genes (6): BBS9, C3, C4A, C6, C7, HMX1
Column: main.nxml--Atom_2
Caption: the resulting theoretical 1H and 13C isotropic chemical shieldings of MBSP were collected as **Table 4**  The 1H and 13C isotropic chemical shieldings (σisos) of MBSP (The atomic designations can be seen in Fig. 2(a))C9C10C12C5C2C15C14C16C4C3C7C19C17C18C6C13C11C20C8C1

Genes (11): BBS9, C12orf57, C2, C3, C4A, C5, C6, C7, C9, PLAC8, SUPT20H
Column: main.nxml--Atoms_1

Paper: PMC7546970
